Source: Rummagene, which extracts columns of genes from supplementary tables. Genes are given as human symbols even where the study used another organism, and not in the table's order.

Genes (68): A2M ACTB ANKRD44 AOAH APBA1 APOC1 APOE ARMC9 BOK BTG2 C1QC CAMK1D CD86 COP1 CRYAB CSGALNACT1 DNAJB2 DOCK4 DPYD DUSP1 FCGBP FMN1 FOXN3 FRMD4A GFAP HS3ST4 HSP90AA1 HSP90B1 HSPA1A HSPA5 KANSL1L KCNMA1 KCNQ1 LINGO1 LPAR6 LRMDA MCF2L2 MEF2A MEF2C MT-ATP6 MT-CO2 MT-CO3 MT-CYB MT-ND2 MT-ND3 MT-ND4 NDRG1 OLR1 PLEKHA6 PRDM11 RPL35 RPL37A RPS19 RPS28 SDK1 SERF2 SNX6 SPP1 SRGN ST6GAL1 ST6GALNAC3 SYNDIG1 TMEM117 UBE2E2 USP39 USP53 VWA1 ZFP36L2
Column: 12974_2022_2486_MOESM1_ESM.docx-2-Gene_ID
Caption: Here we report that PIEZO**1**  Additional file 1: Fig. S1. PIEZO1 and PIEZO2 expression in human and mouse RNA‑seq dataset and staining controls for hiMGL immunostaining. Fig. S2. Activation of PIEZO1 orchestrates immune response of human iMGLs. Fig. S3. No differences in PIEZO1 expression in bulk brain tissue between WT and 5xFAD mice. Fig. S4. PIEZO1, microglia, astrocyte and Aβ plaque stainings in 5xFAD hippocampi. Fig. S5. PIEZO1 gene expression in published AD‑related RNA datasets by our analysis. Fig. S6. Characterization of MAD1 and MAD8 iPSC lines. Fig. S7. A diagram visualizing author contribution. Fig. S8. A graphical abstract summarizing the main finding of the paper. Table S1. A correlation data for Piezo1 and the DAM signature genes in microglial subpopulations in Keren-Shaul et al. 2017 dataset [41] (GSE98969). Table S2. A correlation data for Piezo1and the DAM signature genes in microglial subpopulations in Zhou et al. 2021 dataset [42] (GSE140511). Table S3. Differentially expressed genes (DEGs) specific for m1‑subcluster in snRNA Grubman etal. 2019 dataset [40] (GSE138852)

Genes (7): AIF1 CX3CR1 GFAP P2RY12 PIEZO1 TMEM119 TREM2
Column: 12974_2022_Article_2486.nxml--Antibody
Caption: Immunohistochemistry was carried out as previously described [**3**]  Antibodies used for immunocyto- and histochemistryAβCX3CR1GFAPIBA1P2RY12PIEZO1TMEM119TREM2

Paper: PMC9199162
